Paper: PMC4816102
Gene lists read by software from the paper's tables and supplementary files (Rummagene). Names were converted to human gene symbols, whatever the organism studied; row order is not kept.

Column: cdd201530x4.xls-Sheet0-Unnamed_5
Caption: Click here for additional data file
Genes (146): CCR5 HGF RIN2 MMP25 EPHA4 MPZL2 FMN1 OAZ2 MAML3 TGFBR2 PRDM1 TBXAS1 TMEM144 MFAP3L ACVR1 ITGAM MXD1 PKIB SORBS1 SLCO2B1 CCDC170 KLF2 JAZF1 KCTD12 MAP3K8 ME1 STK17B FGFR2 PLA2G7 WWC3 MAFB CNRIP1 GAS1 PLAAT4 BIRC5 IFIT2 PTGS1 DSE PLXNC1 LBH ABCC4 GPR82 MACC1 KHDRBS3 CRHBP FN1 TP53INP1 AKAP19 CD14 DOK2 PCOLCE2 HNMT PCDH9 RNF144A XK KL MRE11 UGT1A6 HS3ST1 PDGFC MARCHF1 CNST ADCY6 ACSL6 SLITRK6 HAVCR2 RGL1 PALM2AKAP2 PROK2 ZNF117 ZNF185 MAF MEIS1 PBX1 CYLD HMOX1 CTTNBP2 FOXN2 RHOQ ITGB8 TNFSF11 C5AR1 BCL6 PTPRJ CEACAM1 PTAFR CCR3 PHLDA1 CHN2 STEAP4 KCNE1 CLEC7A FZD5 SPRED1 ENPP3 FGD4 RND3 SELENOP STXBP6 S1PR1 DOCK4 NPL ATP1B1 IGFBP5 KITLG ABCG2 SLC46A1 SDC2 TRPS1 VWA5A ARL4C IL10RA RIPOR2 PDK4 CXCL3 SP4 ADGRE1 SP110 ARRDC4 NCF2 HEPH APPBP2 PDS5A S100P NRP1 RGS2 CREBRF ADAM28 GPR180 PADI4 ALOX5 ARID5B CR1 MTURN CPEB4 MERTK F13A1 C11orf21 TMEM236 SATB1 DAB2 UGT1A4 PFKFB2 FLRT2 NFXL1 LGALSL

Column: cdd201530x6.xls-figura-Unnamed_1
Caption: Click here for additional data file
Genes (58): HLA-DRB1 RNF41 IGFBP5 PDE4B SF3A1 KLF11 ZYX SPART GAL SH3KBP1 TBC1D13 PITPNC1 PPIL1 AKAP19 PRG2 EEIG1 IMPDH1 TXNIP DHX8 XK PLEK DUSP5 CAPNS1 AFF3 KCNH2 S100A8 SRM PAFAH1B2 KDELR1 SLC25A22 GAS1 STMN1 DHRSX HDAC9 FMR1 IRF2BPL ELOVL7 PNPLA6 ABHD2 FTH1 NIPSNAP2 NAA60 MAF ADGRV1 PNOC STAR PPIH CDC25B UQCC2 SCRIB SZRD1 MPEG1 TENT5C ZHX2 DDX56 NTS CTSB NCS1

Column: cdd201530x2.xls-siMYB_vs_CTR_3N_FC_2_FDRp_0_05-Unnamed_1
Caption: Click here for additional data file
Genes (379): LPAR6 TERF1 BCL6 SLFN5 HMOX1 NFIA TMEM200A GNE KIT PRSS57 RFESD BEX1 SMC1A SMIM10 DEPDC1 MARCHF3 TMEM106C MEIS1 PRIM1 CCL18 CXCL3 SLCO2B1 GDF11 MINPP1 FN1 EEIG2 MPZL3 GINS2 CDT1 ERLIN1 ADGRA3 MBOAT2 CASP1 CCR1 YME1L1 XK S100A8 HBB STAR RSAD2 ME1 MND1 MNDA MCM6 CDK6 ITGB7 GINS4 LAX1 ZNF117 PIWIL4 MYH10 GASK1B ABCG2 SLF1 CLCN4 PDK4 CRHBP EPCAM RNASE3 SLC46A1 STAB1 TPK1 AXL GPR180 WNT8A ARL2 DDAH1 TRIB2 TUBB2A CTTNBP2 RFX8 GPATCH4 STK17B IGLL1 E2F8 CCNA1 DOCK4 PCOLCE2 CD14 CEACAM1 NUCB2 SLC39A11 ARL4C MILR1 STXBP6 ABCC4 DOK2 CLEC12A EIF4H S100B IRF9 RGL1 RCBTB2 RNF149 ELANE TGFBR2 IL10RA SELENOP ELOVL7 PDGFC CFH DSCC1 PLCXD2 CD84 HNMT MMP25 LGALSL TRIM6 CCR5 SP110 MAFB GAL IGFBP5 SLC26A11 MS4A7 EFHC2 ACVR1 ADCY6 HK3 AKAP19 NFXL1 MCM2 MAP3K8 PCLAF CCDC34 H2BC5 PAICS RIPOR2 DSG2 ADD3 MAML3 MINDY1 CENPV DENND10 MCM3 CRIM1 JAZF1 SMIM14 FOXN2 ADAP2 STEAP4 ADGRE3 PTGS1 ADAMDEC1 NDFIP2 BIRC5 ZNF185 ARRDC4 MCM7 HBG1 CENPH PRG2 RCL1 FZD5 WASF1 LILRB2 ADGRE1 LBH FCN1 ALOX12 SPRED1 RND3 ST3GAL5 BCL2 FIGNL1 CXCL6 FPR1 F13A1 PTAFR FUT4 SLC44A1 NABP1 ADD2 MAD2L1 PBX1 PRDM1 OAZ2 GYPC PRTN3 SPIN4 CCDC170 TYROBP MTHFD2L CPEB4 NTS P2RY8 FLVCR2 PRG3 TLR1 SORBS1 PDS5A NCAPG PLAC8 KCTD12 NLN PMCH KBTBD11 CNST H2AC6 CCL13 CTNNAL1 LGMN TENT5A SELL SP4 MPZL2 KLF1 TMEM236 SRP9 TRAT1 MSRB3 YPEL2 APPBP2 MTURN RUVBL2 MFAP3L NLRC4 MACC1 RGS2 FCGRT UNG DSE LILRA5 MS4A3 IGFBP7 GPR34 PKIB DLC1 TNFSF11 FUCA1 NRP1 CDK4 ITGB8 MERTK TRPS1 FABP4 ITGAM STAT4 FILIP1L KCNH2 IFT74 MMP7 QSER1 GAS1 DYNC2I2 PSMC3IP TMEM106A TMEM144 DTL CD200R1L ACOT7 EPX HSPA4L ANK1 MAF KL FYB1 P2RX5 H2BC12 LRP11 FRAS1 PADI4 CHN2 ADORA3 SPC25 ARID5B MARCHF1 EREG OLFML2B GPNMB ATG5 SEMA7A CIBAR1 ZNF367 DUSP6 JPH1 PBK SLITRK6 MRPL50 TFRC S100P KLF2 LY96 PILRA GNLY SLC25A37 RNASE1 IL1RAP C5AR1 NCF2 RHOQ PHLDA1 CMBL S100A12 PCDH9 CREBRF PLAAT4 RGS16 MPO ITGA2B WIPI1 WWC3 TBXAS1 HS3ST1 RAB27B ID3 VDAC1 HBE1 CTSG MXD1 RHOA GET1 SLC43A1 TP53INP1 CRPPA MCM4 GBP2 ACSL6 KCNE1 FAR2 WT1 SDC2 RIN2 ALOX5 VWA5A SLCO4C1 DAB2 RNF144A CXCL1 GPR82 MRE11 ABAT FGFR2 S100A9 ALDH5A1 PFKFB2 CCR3 PROK2 HAVCR2 ATP1B1 TOP1MT S1PR1 FPR3 CLEC7A PLXNC1 KANK2 RHAG PLA2G7 CD163L1 FCGR3A CYLD UCHL5 CD38 C11orf21 HGF ENPP3 CR1 TMEM97 CNRIP1 TCN1 FGD4 TMPO ADAM28 SATB1 KHDRBS3 KITLG PRDX2 DIXDC1 IFIT2 RNASE2 C12orf75 CLEC4A H2BC21 NPL NCS1 HEPH EPHA4 ACSS1 APOC1
